Paper: PMC3693160
Source: Rummagene, which extracts columns of genes from supplementary tables. Genes are given as human symbols even where the study used another organism, and not in the table's order.

Column: JOBES2013-492170.pdf-5-Unnamed_0; JOBES2013-492170.nxml--Gene_symbol
Caption: correlations between DNA methylation and expression were significant for 17 genes (23 methylation probes; **Table 3**)  Correlations of gene methylation and expression with CRP levels for genes from the IL-8 signaling pathwayPearsonBCL2CCND2CXCR1GNA12GNA13GNAI3GNB2L1GNG2GNG7ITGAXLIMK2MAP4K4NCF2PIK3C2BPIK3R1PRKCAPRKCH
Genes (17): MAP4K4, PRKCH, GNG2, GNG7, PRKCA, CCND2, GNA12, CXCR1, PIK3R1, GNAI3, ITGAX, LIMK2, BCL2, RACK1, GNA13, NCF2, PIK3C2B

Column: 492170.f1.pdf-0-Unnamed_0
Caption: Supplementary Table 1: Distribution of differentially methylated probes obtained from comparison between BMS and AMS offspring.Supplementary Table 2: List of differentially methylated genes from the IL-8 signaling pathway.Supplementary Table 3: Partial correlations of gene methylation and expression with hsCRP levels following adjustment for the effects of age and sex  Click here for additional data file
Genes (19): CCND2, LIMK2, ITGAX, PRKCA, MAP4K4, GNG2, PIK3R1, GNG7, RACK1, RHOH, NCF2, PIK3C2B, GNA12, GNA13, BCL2, PRKCH, CXCR1, GNAI3, GNAS
